Paper: PMC8578813
Source: Rummagene, which extracts columns of genes from supplementary tables. Genes are given as human symbols even where the study used another organism, and not in the table's order.

Column: Table1.docx-0-Gene_Symbol
Caption: Click here for additional data file
Genes (25): ACTB, AKT2, AKT3, BCL2, CASP8, CCNE2, CDKN1A, CREB3L2, CREBBP, E2F1, E2F2, EGR2, FASLG, FOS, HSPG2, IFNAR1, IKBKE, MAPK9, MAVS, PCNA, PIK3R3, PTK2B, RIGI, TLR2, TP53
